Source: Rummagene, which extracts columns of genes from supplementary tables. Genes are given as human symbols even where the study used another organism, and not in the table's order.

Genes (42): ARL6IP5, BAK1, CCL3, CCL3L1, CCL4L1, CLEC18C, CREG1, DGAT2, DGKE, DIS3L, EPX, FANK1, FASLG, GATA3, GNS, HACD1, IER3, IFNG, IL13, IL17RB, IL4, IL5, IL9, KLHL22, LOXHD1, LTA, MDFI, OR7G3, PLK3, PMCH, PRF1, PRR20D, PTGS2, PXDN, RASGEF1A, SLC27A4, SPMIP5, SUFU, SYT16, TOR3A, TSSC4, YKT6
Column: mmc1.docx-2-Gene
Caption: Online Repository Data

Genes (36): AIM2, ASCL2, BATF3, BTG2, C2CD4B, CCL20, CD44, CDC42EP3, COL5A3, CSF2, CTSL, DRC9, DUSP6, FNBP1L, GPR87, IL17F, IL1R1, IL2, IL22, IL26, IL33R, IL7R, INS-IGF2, KLRB1, MAP3K8, NCS1, NETO2, PCID2, PFKFB3, PTGER4, STAT4, TIMP1, TMEM88, TNFSF8, TNFSF9, VPS13C
Column: mmc1.docx-3-Gene
Caption: Online Repository Data

Paper: PMC4852988
